Source: Rummagene, which extracts columns of genes from supplementary tables. Genes are given as human symbols even where the study used another organism, and not in the table's order.

Genes (6): ANPEP CD14 CD34 NT5E PTPRC THY1
Column: ijms-18-02699.nxml--Antigen
Caption: of hASC at passage 0 was essentially the same as that of DFAT cells (**Table 1**)  Phenotypic analysis by flow-cytometry of human adipose stem cells (hASC) and dedifferentiated mature adipocyte (DFAT). Percentage data of the expression of cell-surface antigens in hASC and dedifferentiated adipocytes at passage 0. CD13, CD73, CD90, and CD105 as a typical panel of mesenchymal stem cells; CD14, CD34, and CD45 as hematopoietic antigens. Data are representative of 12 subjectsCD14CD34CD45CD13CD73CD90CD105

Paper: PMC5751300
